Source: Rummagene, which extracts columns of genes from supplementary tables. Genes are given as human symbols even where the study used another organism, and not in the table's order.

Genes (8): C5, CD82, CDK5RAP1, CKLF, POLR3F, POLR3G, SUPT20H, TBL1XR1
Column: SC-017-D5SC04158A-s001.pdf-8-C52; SC-017-D5SC04158A-s001.pdf-8-C52_1

Paper: PMC12643114
